Paper: PMC4113936
Gene lists read by software from the paper's tables and supplementary files (Rummagene). Names were converted to human gene symbols, whatever the organism studied; row order is not kept.

Column: supp_jem.20132121_JEM_20132121_DataS2.xls-MTG16-gene_ORF
Caption: Supplemental Material
Genes (2136): IPO8, NHERF2, EPHA4, CTH, MMP15, GRIK3, ABHD16B, SLITRK5, DDX27, ARL4C, AKR1B10, CDKN1A, RAB11FIP1, MYO15A, NPC1, RAB2A, AHRR, PITPNM2, SIGLEC16, SBF1, BOD1L2, SNRPE, CD14, GTSF1L, TSPAN17, LRP5, SLC37A1, DDHD1, NECTIN1, ARHGAP12, RALB, IGFBP3, TNFRSF18, DISC1, RHOF, PABPN1L, STAT3, HIP1, GPR35, ETV6, NDUFA12, CR1L, GJB5, CDC42SE2, ICAM2, SENP2, TPPP, DDR1, RFLNB, SERPINB7, TMPRSS13, PTH1R, ARRB2, INSM2, CST7, KHDRBS3, IQGAP2, TMEM210, RALGAPA2, RBM6, TXNL1, CUEDC1, TUFT1, XRN2, PMAIP1, USP20, APOBEC3C, ALPK2, GGTLC1, KLF6, MEAK7, RNF24, PTPN11, UBE2E3, SEMA6B, SEC16A, SHLD1, HRH2, SYT5, TRIT1, CREG1, ZBTB2, FA2H, BSDC1, RUMY2, RPLP1, PLXNB2, SLC44A3, SNX10, TTC24, C1orf174, SCARA5, MLLT3, TEX44, STMN3, ATXN1L, LIX1L, JARID2, GPR55, KDM2B, UBE2J1, ABHD15, CD44, MET, MXD3, RPL31, CUX1, TMEM132C, TM9SF2, PKIB, SIMC1, ELOVL5, TBCD, CTSB, CEP128, H3-3B, RNF126, ZC3H3, HSPH1, AMPD3, SP7, RGSL1, TOM1L2, FGF17, CD83, TMEM235, MIDEAS, ADRB1, IGLL5, ELF3, SLC38A10, HVCN1, PDZD2, PLA2G4A, INPP4A, NDUFAF3, GALNT10, PAX1, SLC43A2, PIGG, MRPL23, MMP17, SACK1G, LY86, TRAPPC12, PEX26, KCTD5, OLFM4, SKOR1, MBP, ZNF592, EEF2K, ODAD1, CSGALNACT1, SLC6A3, POTEG, TGIF1, FADD, CHMP4B, BRF1, BICD1, CMPK2, LHX5, IFNGR1, TOX2, EML1, CHAC1, MICAL2, ZXDC, ICE1, GAS7, RAI1, CBFA2T3, SLC12A7, PACS1, SPAG9, EQTN, POLR3D, LRP8, LDAH, INF2, ARHGAP26, TSPAN11, LRFN4, SEPTIN3, EEIG1, KBTBD13, TENM2, PTPRN2, MGRN1, FLOT1, NGFR, CCDC88B, ECE1, NUP98, GLCCI1, CAMK1D, KCNMB1, CNPY3, SIX2, ATP6V1C1, CTRB1, FAM131C, SLC35C1, ZFAT, MFSD6L, DENND2A, PLGLB1, TMEM250, EHBP1L1, ENTPD6, TAF3, ALDH3B2, DNAJB6, MAP6, DRC10, TADA2B, LDLRAD3, ZMYND8, PKHD1L1, RIN2, KPTN, ZNF595, NSMCE1, TNFRSF1A, VPS37C, GSDMC, B4GALT5, DCDC2C, TLR9, GUCA1A, VSTM2A, IER2, MS4A10, DSN1, EMC10, GDF15, KASH5, BTBD19, MTBP, SLC2A1, MOB3A, SCP2D1, DAG1, SMIM3, DLGAP2, SULF1, SLC47A1, TOPAZ1, SFSWAP, GFI1, LY9, PTPRS, RUNX1, SMAD7, ANAPC1, FEZ2, MGAT3, RASA4, MUC17, NOS1AP, ARVCF, NUTM2E, NECTIN2, BAIAP2, MCFD2, RNF144B, METTL25, ZC3H15, NMNAT2, SLITRK2, TFEB, KIF5C, ACTR3B, CRB2, EPS8L2, H3-3A, TCERG1L, TMEM74, SYCE1L, TRIM36, CEP68, MAP7D1, TMEM273, SSR1, ARF1, MRNIP, ENO1, TDO2, PROX1, ETS2, IFNAR2, BMP2, EEF1A2, IGFBP7, ARFGEF2, ARMC9, DPP3, MYLK, FAM20B, ATP8B1, RPGRIP1, PKD1L2, OLIG3, RNF19B, SLC2A13, H3-7, HS3ST1, CACNG5, STPG4, KIAA0930, HMHB1, LTBP1, ACAD9, WHRN, ADTRP, SLC4A3, POLL, MEF2A, CIRBP, THSD7B, ATG101, FOXD4L6, UNC93B1, NUMBL, CDH8, MED10, PLA2G5, CNTROB, EHD1, PABPC3, CDCA2, PRR7, SDCCAG8, ST3GAL3, GLO1, TIMM13, TNNI2, ARID2, EFCAB10, LGR6, HCFC1R1, SLC39A14, RBPJ, PALM, RPIA, ZNF385C, SLCO2B1, FBLN7, CXXC5, CALN1, CAPN13, DDOST, LMX1A, ZBTB18, URB2, GPR142, NEGR1, RELT, CIMIP1, ANKRD11, EPB41L1, TBC1D2B, HHAT, CPLX1, CFAP418, GSN, PIK3CD, FAM135B, ERH, CCN5, FAT4, VSIR, CHRNB4, CD164, TECRL, CELF2, MYL10, FAM178B, BTBD2, VPS18, DIPK1B, CST9, EEPD1, ADAMTS16, PSMD7, TRIM72, RALGDS, P2RY6, KDM2A, STXBP6, IL32, SUN2, ZNF396, GOT1, MTMR12, ETV3, IRF4, STEAP1B, DMAP1, B3GALT2, MTMR1, ABI1, AKNA, RAI14, RUFY4, LRFN2, BCAS4, CRYBB1, RGS7, AIRIM, NPTX2, FNDC9, FAM90A26, PYGM, AMBP, CNNM2, TNIP1, TP53TG3B, HINT3, DUSP4, WEE1, HNRNPUL1, C16orf95, LONRF1, DVL1, FAF1, NRXN2, MAP10, NFATC1, TNFAIP3, NANOS1, ZBTB41, LEFTY2, TBC1D3F, MAPKAPK2, P2RX2, AVP, TBC1D24, FGFR4, IL15RA, MRPL34, DNMT3A, LBH, CSF3R, MCM6, MED9, TMEM121, OTULIN, NGB, MAF, SPRED2, FAAH, GZMM, FGR, GRAP2, TREH, CCDC3, ATXN1, NFIC, CDH17, LZTS1, SYT7, NDFIP2, ZNF136, FZR1, MSANTD1, KCNB2, NR6A1, CYP2W1, HSD17B3, CDC27, EMC6, TES, FBXO21, MPRIP, OTULINL, OGDH, CDC5L, CR2, CCT8L2, MIS18BP1, NEK6, RBM38, FNDC1, ETV1, PHC3, PRSS58, SPRY4, GPR183, DTNBP1, VDR, RGS18, TRAM1L1, GRIP1, MYO7A, RAB42, RPS24, ATP10B, CLDN5, MEF2B, ERC1, CHRM2, ZSWIM9, IL17A, PACSIN2, FMNL3, GUK1, NOL4L, GNA11, GALNT6, TERT, RPL38, CALD1, TEP1, YWHAE, JAZF1, IRF2, TUBA8, TPD52L2, ACTR5, DNASE1L3, FGF22, TAF1C, FUT7, PKD1L1, KLHL1, MESP2, CSF1R, BEGAIN, FOXD4L5, PPP1R37, EPHA5, AP1B1, CD320, CMKLR1, RAB23, CA5A, CIMIP5, SOX5, SRPK1, SERPINF1, TLE4, KRT80, BCAS1, TAF2, GP5, PLTP, PEX11G, MOB3C, RBMS3, CREB3L2, GTF2IRD2B, NLRP7, SPRY2, ANKRD2, IFNW1, COX7C, VWCE, CPT1A, PPFIA4, TCFL5, FANCE, TAFA5, PTPRC, MKLN1, GRAMD2B, BCR, KDM6B, CHLSN, REXO1, FAM3B, CALY, ADAMTS9, ADCYAP1R1, ARID3B, RPL19, TLE3, PI4KA, SYT1, GPR37, TSPAN18, TRIM38, NXPH1, EIPR1, TMEM14B, TRERF1, STING1, CHID1, APLNR, BBS10, FAM204A, TMEM160, SNAI1, KLF16, CALML3, SETBP1, SHANK2, SUN1, VEGFB, RASSF4, GRIN2B, APOBEC3H, STAB2, TENT5A, CRNN, SLC14A2, NEK7, ID4, PIM3, MDFIC, LAIR1, TCF3, TACR2, FES, KRI1, ATG4D, KLHL24, RIC1, MED30, CXCR3, LILRB2, KCTD12, PTPN4, ERCC1, AMZ1, CMIP, ZFPM2, ACTA2, ZFP57, ATP11A, ITGB5, COL15A1, ASAH2B, MC3R, C15orf62, GLIPR1, DNMBP, LRRN4, NAMPT, RNPEPL1, CCL22, RASGEF1B, ABCC11, CPS1, SPN, GADD45G, UTF1, OCA2, PLEKHD1, CLDN4, RAP1GAP2, PXDNL, VPREB1, FAM167A, KRT5, GRK5, MPEG1, CPVL, PTBP1, SYNE2, GGTLC2, KCNA2, TP53TG3, HMGB1, POLDIP3, C12orf42, ICOS, RUNX1T1, MFN2, E2F2, KLC1, CD300LD, ADGRE3, CD300LB, ANK3, MACROD2, TMEM53, PRRC2B, SIGLEC6, NT5DC4, MARK2, GALNT2, PTGIR, AKAP13, XPO1, NEURL1B, KRT8, SOCS3, SCUBE1, NYAP2, CD40, UBALD2, RAP2B, TBL1X, PDE4DIP, UPK3BL1, ASPRV1, FRG2C, ZNF860, CLEC18A, STAG3, FOXP4, AP1S3, KCNH1, RNF149, KRABD3, NCF4, ANKRD33, ARHGAP27, SLC66A1, SEC16B, RASA3, IFITM10, RIPOR2, CYLD, LSP1, LAPTM5, DHCR7, SMIM12, ZNF296, NDUFS6, EXD3, SLC22A23, INTS1, SLC30A10, ZEB2, SLC75A1, GRID1, EPHA2, OCSTAMP, TMEM243, SLC15A4, PRMT2, ORAI2, BSPRY, ADORA2A, MARCHF11, ADAD2, MAGI2, CSNK1E, SMTNL1, TEF, GALNT7, LRMDA, IPO5, DOCK9, RMI2, KHK, NOTUM, PPIL2, PRKCD, MRPS6, SMYD4, UPF3A, RAB38, RPH3AL, GATB, PCSK2, NUP210, AGXT, ZBP1, RTL1, GZMH, BBC3, STARD13, HLA-A, ZC3H12A, LRRC25, OAS2, TMEM8B, RASD1, CTNNA1, SLC24A4, C1orf159, MYO1B, RUBCN, SYNGR2, RNF7, DYRK1B, GPRC5A, PRKACA, ANAPC7, OSBPL5, PRG2, TMEM239, MCC, ARL3, PRKCB, UCP2, SH2D7, FGD3, WNT9A, INSYN2A, FOXA2, PRDM1, ZNG1E, MTCL2, STRN, RNF122, SLC19A2, HS3ST3B1, ZNF565, SLIT1, UBE3A, AACS, ZNF789, TMEM132B, PALD1, FAM194C, RGS14, PDPK1, NWD2, CDT1, BHLHE23, PACSIN1, QTRT2, WDR86, CLINT1, ST8SIA6, TMEM178B, LCK, NEDD9, NBPF11, PPARD, ABCA1, NTMT1, MPC1, GZMB, CDC42BPB, MARCHF1, POMT1, ALG10, CPNE5, CCDC183, FCHSD2, CHPF2, FOXC1, SLFN5, SH3GLB2, TRAF1, HGSNAT, GPNMB, MUC2, SERPINB9, HTRA4, NR4A1, MC4R, FAM153A, PLCG2, CLTB, C2CD4C, SLC43A3, RORC, CEBPE, POLRMT, BMP7, UBE2T, ZP4, REPIN1, MN1, NPAS4, CORO1C, DNAJB12, GALC, UPK3A, TNS1, DIAPH1, TTC39A, SORCS3, SLC27A3, CLEC4C, TSNARE1, PRDM7, CFAP157, F13A1, GALNTL6, USP24, CLNK, FSTL3, ARRDC5, SH2B2, UCK2, TNPO1, SDK2, CCND3, MRPS18A, XKR9, IL21R, OR1D5, SHD, SH3BP5, SETD4, GRAMD4, CCDC57, IZUMO2, HDAC4, CDH3, RHOD, MAP3K7, PTCH1, TFAP2C, KAZALD1, DMRTA1, TOMM20, MFSD12, SAMD9, BDNF, KCNAB3, CSMD2, INO80D, ADPRHL1, GINS2, RPTOR, ZYX, SPSB1, DAPL1, OR2W3, MYEOV, SPATA31A7, GRIN2C, EGFL7, KCNN3, TMEM63B, GRHPR, JUNB, R3HDM4, PDP2, CLASRP, DHRS7B, TRH, CTSA, NRCAM, ZNF594, LLGL2, VAV2, VAC14, OR4F5, S100A2, CLMB, FOXS1, SNAP47, PRICKLE1, RGS12, INPPL1, PPM1L, AURKAIP1, RUNX2, AUTS2, KIF13B, TOM1, DTX2, TMEM181, IQSEC3, SELENON, CCDC180, POC1A, IL1R2, PCED1B, SNN, DROSHA, LRRK1, PGBD2, ZNF706, ZFYVE28, WNT10A, GALNT1, RPS6KC1, GMNC, POLG, LYG2, CRLF3, POU6F2, YY1AP1, AOX1, TEX19, OSGIN1, GTF3C5, NFATC2, EXOC6, GRB14, BLNK, PTGER4, CNTNAP4, ARHGEF28, WDR81, TMCC2, VASP, UGCG, INSM1, SLC6A19, CDKN1C, POU2F2, TOGARAM2, ZDHHC7, HPCAL1, PDXDC1, NBEAL1, DAOA, ANXA9, CISH, ST3GAL2, RPF2, ATXN7L1, PUS1, MYBPH, CLEC3B, SLC17A7, SLITRK6, TRPS1, RFX4, RPS6KA1, MARCO, DAPK1, TBL1XR1, BCL2L13, COMP, ITGB2, SLCO4A1, DDN, CREG2, RIPOR1, LPGAT1, FANCL, BBS5, ADGRG5, PIK3R5, GLIS3, XYLT1, GNA13, TBCK, VASH2, PYGB, RGS3, GCK, PIP4K2A, MAP1LC3C, MROH6, FASTK, KSR2, ZNF648, NARS2, ZNF22, CREBBP, ADAM19, DLG2, CFAP299, VCL, TIGIT, SLC48A1, MAEA, PPP1R14B, SLC9A3, MAGIX, CPM, ZDHHC18, FOXO1, ANTXRL, ATIC, CYYR1, TPRA1, DGKG, DR1, HCN2, ID2, BTG2, SNX5, CCDC9, MSRB1, TFAP2B, HPD, TNFSF18, GARIN4, P2RX7, EYA4, RFC2, ZNF285, SLC38A8, BNIP3, CARD9, PFDN1, SLC7A13, KLK1, SMAD3, SYNE3, PHETA1, TPGS1, PALM2AKAP2, PSTPIP1, DNAJC12, SERPINI1, TPO, DPP6, CTDP1, TSHZ2, EVL, ELFN2, STIP1, GPR37L1, ZMIZ2, CDK13, FCGR2A, NDE1, TSHB, MTPN, ABCC6, PTPRD, BHLHE40, ZFP36L2, MICAL3, PLEKHS1, ZZEF1, GUCY2D, SFRP5, MIF4GD, IL6, GGA2, EXOC3L4, CFAP61, ODC1, GNAZ, KLF13, PPIAL4G, PPP6R1, COL25A1, SERINC2, PLXNA2, PPIL3, PHLDB2, SIRPG, CAPZB, NME8, SULF2, ANKRD46, GOT2, TREML2, RAB3C, CARD11, NREP, UBE2F, CDC25A, LILRB1, PMP22, PSMD14, CLRN3, PDE5A, SLC38A1, CD300E, CCDC97, CCDC146, SLC6A6, SLC15A5, NCAM2, CCN2, KCNAB2, RUMY4, NEDD1, OR2T1, AGPAT4, TRABD, DUSP5, DENND4B, CA11, MBTPS1, ANXA11, EYA2, FPGS, RBM28, SH3BP2, FBXW10, SIPA1L3, CYBA, PHB1, SH2D3C, OVOL1, CYP17A1, ATOH8, CYTH4, PLEKHF2, COX8A, SGSM3, COL4A2, SLAMF1, DUSP10, PLXNA1, KATNB1, LTBP3, ZNF875, IER3, CSF2RB, DYRK1A, ZMYM2, CX3CR1, CYBC1, SRP14, WASF2, CRTC1, SYT2, GPR132, SPRN, AEBP1, KCNN2, LINGO3, GRK7, CAPN15, FAM184A, SLC39A9, AUH, CACNA1B, POT1, CUL1, WDR37, SECISBP2L, SH3TC1, C11orf68, NPY, SH3KBP1, SEMA5B, CLIC5, CHIT1, PIK3AP1, DPYSL4, TAS2R1, FGF1, PPCDC, CBARP, CHST8, TCF21, PIEZO1, DISP2, MAP2K3, PARM1, PAK6, SELPLG, LAMA3, GOLGA6L6, HS6ST1, ABCG1, COPRS, DAPK2, OTOP1, IGSF23, METTL9, KIAA0513, RNF141, CCDC13, LRRC27, FAM110A, LASP1, GLB1, TRAF4, SMPD4, TRIM8, NELL2, SDCBP2, OSBP2, NAALADL2, GIMAP8, STARD10, TAS2R16, ZDHHC11B, TARBP1, CLEC18B, LOXL4, LAMA2, DGAT2, TENT4A, PODXL, RANBP17, LSM7, TP63, SINHCAF, MCCC1, BICD2, TANK, KIAA1549L, EPC2, ARFGAP3, GRK6, FSIP1, CFAP144, SCYL3, NGRN, OXER1, B3GALT1, SLC12A8, ITGA4, PPP2CA, SELENOS, UBE2D2, ASTN1, PSMG1, CNTNAP2, KAZN, ARHGAP24, SEC61A2, ZNF133, GLRX3, RAC2, FMNL1, SLC35B3, FERMT1, CHD7, PDZRN3, ZMIZ1, PLD4, TMEM63A, FBRSL1, SMN2, MAD1L1, OBP2A, PARD6G, RHOT1, ADCY7, HUS1, OPCML, IDE, CNDP2, FOXN2, DCC, PLEKHG3, ZNF707, PCSK6, IRF5, DIS3L2, STX7, GNA15, ULK1, KLHL26, HACD4, PGLS, CACNG2, DCLK2, PMEPA1, HMGN3, PLXNA4, SLC22A8, AMN, SEC61B, CLEC16A, TENT5C, NADK, KANK1, XIRP1, RNF19A, GPR137B, LRRC37A3, SMARCA2, CDH12, PHLPP1, CNTN4, RASSF2, PLGLB2, SPIB, SPEG, GAS6, LRRC14B, CIBAR2, TRAPPC9, EPCAM, SCT, SHC3, CBFA2T2, AKT1, POU5F1B, WDR1, NR3C1, MCPH1, GADD45B, WWOX, PANK4, TNFSF9, TXNDC5, LFNG, MVP, NEK8, CETP, ADGRL4, HYAL2, SFMBT2, DTD1, GPR39, ISG20, STAT5A, HSF2BP, APRT, GATD3, CADM1, TMEM86A, LARGE2, TMEM182, UACA, NFATC2IP, MOXD1, STX11, ARTN, DENND3, CDCA7L, MEF2C, SIVA1, TNFAIP8, TYW1, DFFB, HSD17B14, JUND, KDM1B, PAX5, TEX26, CLDN23, GNB1L, CEBPB, ALOX5AP, ALG10B, KAT6B, SCGB1A1, GNG7, ELOVL6, DNAAF9, GOLPH3, SUSD3, COX4I1, INPP5A, WDR26, SEPTIN9, SEMA5A, PGCKA1, ANKRD33B, GMEB2, ADAM11, ADAP1, RASSF9, STARD5, SGSM1, SEMA4D, SLC1A4, RPL3, MCAT, ADARB2, TBC1D4, BIN1, SERF1B, CNIH2, ITM2C, SH3BGRL3, SPIC, ABHD5, FURIN, CDHR5, KCNJ12, PCLO, CD47, SLITRK1, IFNAR1, ADGRD1, SPATA18, ADRA2B, MAGI1, FOXO6, DLGAP1, MGMT, HES1, TPTE, NCOR2, CDC42BPG, ARRDC2, ATP8B2, BCL2L1, LIF, CEP164, PKD2, SPAG8, SRRM4, NINL, PLA2G15, PLEKHG4B, MUC6, MAK, FAM13B, SERPINE1, TRPM8, DENND2B, PTPRCAP, HSBP1, RASGRP2, SHB, DAAM1, CSE1L, STYXL1, RNF217, NCAPG2, TNFAIP1, IQCK, ADAM8, PIK3CG, HNF1B, CNTNAP3B, DGKD, PPP4R1, FER1L6, DACH2, SLC5A8, SASH1, DNAJC5B, GRHL2, RNF166, KLHDC8A, IL17C, LIMD1, SHOX, CD37, CXCR4, PRCC, ID1, S100A16, COL9A3, SLC24A3, ZNF497, BCL11A, RXRA, TMEM106A, NFATC4, MARCHF6, PWWP2B, PHACTR1, FARS2, NRP1, EDN2, CCN4, SEMA4B, PKN3, GSE1, ST3GAL1, LYL1, OSBPL3, SH3BP4, HIVEP3, IGFBP4, ZC3H18, CRYBA4, PRKCZ, RAB15, NSMF, CTDSP2, CD28, GAL, MCAM, PRR5L, DIO2, TNFRSF13B, RASA4B, ALOX15, LSS, REEP3, ST18, ELL, DPPA4, EXT1, PFKFB3, GRIK2, ROR1, CEMIP, FAM241A, GLIS2, DPF3, DEF8, CDPF1, ACER2, CCDC88C, CBX4, RILPL2, IDH3A, MIIP, ACO1, ZFYVE26, SIK1, AP1M1, SLC2A10, TNFRSF1B, TFAP2D, MAP1A, HDAC9, GOLGA2, SLC6A12, TIMM21, ANKRD13D, N4BP3, NUDT22, IQCE, GLT1D1, ZBTB7B, ZBTB20, ELF4, XXYLT1, IKZF1, IRX2, RRS1, GPHN, DNM3, MYBL2, IL9, ARHGAP22, LRGUK, PTPN7, KDM4B, PTCRA, RETREG3, MRPL3, ADA2, SRGN, DLL4, CARS2, RBFOX3, PPP2R5C, TOP1, GAK, SBNO2, IGFBP1, SLC35E2B, ZNF45, DERL3, ARAP1, WDSUB1, FAM43A, NOG, CDH18, HDAC5, BTBD8, PCDHGC5, PBX1, ZBTB48, TRMT61A, EFNA2, RRBP1, HELZ, KLHL6, TCP11, NPIPB3, RIMS1, CDH6, ABTB3, BBS2, EPS15L1, TBXT, CDKAL1, MMP21, CNOT6, LYN, PLIN3, C7orf33, APBA3, TLE1, DYRK2, RCSD1, SLC7A5, THOC6, ADA, ZNF487, RPS6KA2, RIBC2, MAX, PTGIS, HMSD, MYO9A, LCE3A, RHBDF2, SLCO1C1, NEIL2, ATG4C, DNAJC1, GARRE1, SUMO3, COX7B2, NOC4L, COLEC10, CD93, FAM20C, ANKLE2, MCOLN3, LAMA5, CDYL, SLC7A1, BRD1, RAPGEF1, DNM1L, ASCC3, CWH43, STT3B, MLN, TPCN2, EXOC2, S100A6, TCF23, WBP1L, HIRA, BTN3A2, MTRR, SENP7, SYNPO, PRKAG2, SLC9A8, CLDN9, PANK3, SEMA7A, SCN5A, GCNT1, CAMKV, PROX2, LCT, SCN9A, KCNQ1, TBC1D13, TBC1D16, ELK3, PMFBP1, CFTR, OCIAD1, PTP4A3, PDE4C, CFAP20DC, MRPS10, NDUFB10, RUMY1, ADAM22, ABTB2, MUC20, HRNR, SH2B3, CIDEB, RASSF5, SRC, BANP, LMNB2, HHIP, NES, CHST11, WNT4, CLVS1, RIN3, BARHL1, SORD, DGKZ, SLC4A8, GTF2IRD1, PREX1, OR4C12, RASAL2, KIAA1614, BMP8B, OR4F21, TAGLN2, STK40, XIRP2, CD82, ACSL3, ITGA8, CST3, SLC35F3, ZMAT5, BASP1, FRG1, FOXP1, ZNRF2, DDX46, TRAK1, ARID3A, PYHIN1, ANKRD44, SYK, AK2, NOL10, MME, TMEM242, ARK2C, TMX3, MED13, WDR7, BCOR, PHLPP2, MRTFA, SLMAP, NKD2, UQCRFS1, LGMN, BAZ2A, ST8SIA5, ADRA1B, ZFPM1, TBC1D14, EDC4, FZD8, PACRG, RNF123, AP2S1, CBX7, CYRIB, BLK, DUS2, CENPC, KLHDC4, WNT7B, KCNH2, BPNT2, TYROBP, PRPF40A, PSAP, JAG2, NBPF10, ADGRL2, FBXO33, CLIP2, LILRA4, CTSC, SIGLEC1, SLC38A12, TMEM270, ANKH, MCM3AP, ADORA3, POLR1A, AP1M2, TIPE1, TPST2, SCAF11, SPACA1, ZNF716, ABI2, CLIC4, L1CAM, RESF1, PDGFB, MFNG, ACOT7, TET3, MRPL35, MMEL1, DCANP1, HDAC7, C12orf43, CSMD1, TEX2, TUBB, CAMK2A, NHP2, GRB2, RARA, CASP10, ANKRD18B, ARK2N, ZDHHC14, GNAI2, MAP3K5, OR4E2, ATP2B2, TMEM187, NOTCH4, DHFR, CLEC2D, ST6GALNAC4, PARD3, LRRC74A, CCL1, TRIM56, VOPP1, STOML1, MNS1, TBC1D10C, SLC39A3, TNFRSF10A, CTNND2, MAP4, CPQ, DAP, PDE4B, LSAMP, HLA-F, SNX9, TMEM170A, NANOS3, ZNF280B, COMMD6, MIEF2, RYBP, RALYL, MMP23B, CAMP, GRM4, SNAI3, MAVS, SYN3, ENPP6, CDH1, C1QTNF3, SMAD6, MGAT4A, USP36, NUDT7, STEAP4, RHOU, MEX3C, CHD1, BCL2L14, MAN1A1, AHCY, KCNMA1, FRG2, FKBP2, RERE, HEBP2, LPIN1, HHIPL2, TBX1, SMYD3, CFAP126, POLE4, WLS, TSPAN32, MGLL, PRM1, PHACTR3, ATP10A, IRF1, PLXND1, TRRAP, MGAT5, PARK7, C1QL3, TESC, DBNL, DCLK1, GYPA, SLC12A3, ADGRD2, CBLB, ALDH1A2, SPTBN5, EHMT1, NR5A2, NCKAP5L, DTX1, SCML4, SCARB2, ATP13A2, MAP1LC3A, MICB, NPPB, COL5A2, AKAP9, RAB20, BTC, CSNK1G2, RFT1, CLMN, PLAAT3, CHD9, LYST, RELN, GSX1, CCNY, TPD52, TIFAB, WDHD1, MMADHC, NCF2, ACSF3, ETV5, AHNAK, SIRPA, ZNF727, PLEC, NUBP1, IL4R, UBE2V1, IL7R, IRF8, KLHL33, FTH1, ADGRB3, STEAP1, ZNF799, TSN, CT45A2, DAB2IP, KDM7A, TBC1D32, DUSP6, PCDH9, THSD4, RNF121, TULP2, ROR2, KCNIP1, HSH2D, ACSS2, LNX1, CYFIP2, QKI, TBL2, CUX2, ZNF496, NIBAN3, BCAT2, SLC23A2, KCNK12, MFSD2A, LONRF2, PRAM1, CYP27C1, LDLRAD4, ELMO1, SGSH, FAM181B, IQSEC1, MTSS1, NEK2, ACOXL, VPS13D, IER5, DNM2, C2orf81, POTEB, LINGO1, ZFP41, PPP1R16B, PAWR, MARCHF8, DDX59, LITAF, MED13L, MDGA1, PHYKPL, TFRC, LAT2, POR, DYM, TRIO, COL26A1, TM6SF1, ISYNA1, SLC32A1, NHERF1, PACS2, TGFB1, HBS1L, CHADL, FBXW12, FAM53B, FAM174B, RIMBP2, NID1, MYOCD, PTPRE, SLC9A1, IARS2, KIAA2013, MUC1, MAT2B, RHEX, LIMS2, SLC2A9, GOLT1A, HEY2, MEF2D, IGF2R, ZNF664, STIM1, CCZ1B, TTC23, HDGFL1, TRIM73, NFATC3, SUB1, SLC16A7, TPCN1, BCL7A, RXFP4, MTIF3, P2RX1, RNF32, SMUG1, OTOA, UTRN, ARL5C, OBP2B, CLEC18C, CCDC136, ZFHX3, LPCAT1, VPS4B, NOL4, NTRK1, ESRP2, FAIM2, STK10, TUBB4A, LIME1, PTPN6, GTF2H2, SLC7A6, EXTL3, MFAP4, GINS3, GUCY1B1, CMTM4, SYT4, UBOX5, RAB35, PRDM11, RABL6, RABGAP1L, RNF44, CROCC, BCL3, SMPD3, UBE2O, TM4SF20, CRYAA, UGT1A3, SSTR2, DOT1L, TIMP2, PLB1, GFRA4, ABCA7, B4GALT1, HSPG2, SWI5, USP32, RGS6, NUPR2, CCND1, OR5B17, PCMTD1, RTN3, A4GALT, IL10RA, TSPYL2

Column: supp_jem.20132121_JEM_20132121_DataS2.xls-common-Unnamed_3
Caption: Supplemental Material
Genes (1517): CLEC4C, PLB1, CYBA, GOLT1A, DNAJC5B, CDC42BPG, FAM53B, PIK3CD, TEX44, MAGIX, RPS6KC1, PLEKHG3, GUK1, PDPK1, CIMIP5, SLC27A3, RBPJ, IRF2, ZXDC, TP53TG3B, RNPEPL1, TUBA8, KHK, TRIT1, VPS13D, RFT1, SLC6A3, ABCA7, ZNF875, MAK, KSR2, TCF23, PLA2G5, MESP2, NOTCH4, TMEM210, ARHGAP24, PLEKHD1, RPL31, TENT5C, PDE4B, GAL, KLHDC4, SYCE1L, DAP, HEY2, LGR6, FRG2, GALNT7, WDR81, INO80D, CDKN1A, ATG4D, PDP2, C16orf95, PLAAT3, CD300LB, FOXA2, SLCO2B1, FEZ2, VAC14, FBLN7, RXRA, LLGL2, POLG, NES, AP2S1, LITAF, CDHR5, MROH6, CD40, CFAP418, FOXP1, MYBL2, ANXA9, PHLPP1, CRYAA, B4GALT1, TIMM13, CD300LD, ROR1, GRK6, SEC61A2, CDC42BPB, SMYD3, RUFY4, E2F2, PEX11G, MFAP4, MEF2B, TERT, ATP11A, IRF1, DIS3L2, TNS1, SEMA4B, NOTUM, RUMY2, BAZ2A, RPS6KA1, TEX2, CRLF3, CLDN9, ACTR5, PREX1, TOGARAM2, TIFAB, UGCG, LIMD1, GARIN4, WNT4, STING1, ZC3H12A, SH3BP2, AP1S3, SYNE2, SEC16A, ELOVL5, DISP2, XIRP1, NEK6, KDM1B, PKIB, CCDC183, SLC43A2, LONRF2, RBFOX3, PCDHGC5, KDM4B, BLNK, GINS2, OR1D5, SLC39A3, CCDC88B, CCDC13, CDT1, SNAP47, SIPA1L3, CEBPB, GTSF1L, UNC93B1, IDH3A, ZNF497, CLTB, PLXNB2, DOCK9, NFATC2, FCGR2A, VDR, DDOST, CYBC1, STEAP1B, KCNMA1, SLC9A1, SPAG8, ALDH1A2, CRB2, ODC1, RPLP1, DHCR7, WDR26, NGFR, SINHCAF, PLA2G15, CST3, INSM1, CSNK1E, SPAG9, FA2H, BBC3, ZDHHC14, PIK3AP1, RNF121, ZBTB48, CD44, AHRR, RIN3, ISYNA1, CCDC88C, PTPN7, SLC17A7, ETS2, MMADHC, SCML4, BSPRY, PRCC, SH2B3, VCL, LAPTM5, SUMO3, ARRB2, GPR39, TEP1, DUSP6, ADTRP, LTBP3, SH3BP5, SH3GLB2, GRID1, CNTROB, PPFIA4, STARD5, ARHGAP27, PLXNA1, MAF, TCP11, LPIN1, ACOT7, GZMH, SLITRK5, AURKAIP1, MRPS6, CD82, CHD9, KBTBD13, PCED1B, FASTK, ZBTB18, TNIP1, TMEM8B, MAN1A1, MCC, LASP1, SLC24A3, SPRED2, FLOT1, CBX4, CDC25A, EVL, JUND, SHLD1, PPIL2, HACD4, THOC6, TRERF1, CYTH4, SDK2, DGKG, CLNK, NFATC2IP, MMEL1, TUFT1, CRYBB1, IQSEC3, SACK1G, RARA, POTEB, TXNL1, CREG2, IGF2R, MLN, KRT5, SLC2A9, CXXC5, PMEPA1, ITM2C, ITGA4, SERPINI1, RAB42, ORAI2, ANKRD13D, CIDEB, GOLGA2, EPHA2, SLC35F3, SLC35C1, MEF2D, TLE4, COX8A, TFEB, CUX1, ARF1, FAM20C, HYAL2, DCANP1, ABCA1, OAS2, CHMP4B, SCAF11, RUNX2, DNAJC1, DPF3, TBC1D2B, CHID1, GRK5, CLRN3, CDC42SE2, EEPD1, TOP1, ARMC9, TYROBP, STT3B, LNX1, ETV6, KRABD3, BCR, EPHA5, CXCR3, MCFD2, AMZ1, RASGRP2, SLCO4A1, ZFAT, MICAL3, TRIM56, LYST, ARHGAP12, CDYL, ST3GAL1, UQCRFS1, NTRK1, AP1B1, EHBP1L1, MMP21, MRPL34, SLC12A3, PTGIR, KCNA2, PLXNA4, GNA11, SETD4, AOX1, B4GALT5, GFI1, RASA3, GADD45G, LFNG, PALD1, NARS2, CDC27, HINT3, RELT, DR1, FUT7, GLCCI1, PHC3, TNFAIP1, HIVEP3, ZFP36L2, LMX1A, PPP1R14B, MTMR12, RMI2, SLIT1, NTMT1, KLK1, DNAJC12, TMEM63B, LAIR1, S100A2, TRABD, ABCC11, SCARB2, EXOC3L4, CIRBP, RASA4B, NKD2, DMRTA1, RUMY4, TOMM20, RASSF5, LEFTY2, MCPH1, PROX2, L1CAM, FAM135B, HGSNAT, AK2, PLCG2, SELPLG, CUX2, PI4KA, DHFR, VASP, RPS6KA2, MFNG, RASA4, GPR55, MMP15, HPD, BHLHE23, MAX, PDE4DIP, PARM1, MBP, MGAT4A, GPNMB, TOM1, DPP3, KCNH2, SORD, ACSL3, ARHGAP26, NINL, ANTXRL, ZNRF2, ZFYVE26, AIRIM, FGR, ELK3, PABPC3, RCSD1, PTCH1, RGSL1, FNDC1, LIMS2, ASAH2B, IL17C, SH2D3C, RUNX1, OCA2, SIVA1, MPRIP, IL4R, SIRPA, SYNE3, CLDN4, MCCC1, TRAK1, FOXO6, RIN2, LDLRAD4, PRSS58, VPS18, SLC9A3, NUBP1, GMEB2, LCT, UPF3A, ACSF3, LBH, GCNT1, CHST11, PLEKHF2, REPIN1, ATP8B2, CST9, HLA-A, URB2, POLR3D, DNAAF9, ZC3H3, WBP1L, CLEC18B, PLGLB1, AMN, SIGLEC16, VOPP1, MGLL, KIF13B, EPS15L1, PRDM1, LDLRAD3, NEDD9, ZMYND8, WASF2, PTPN11, FOXS1, PRKCZ, TADA2B, SPRY4, TIMP2, AHNAK, S100A16, GALNT10, FBXW12, UBALD2, DUSP10, CHPF2, DERL3, PPP2R5C, PTPRCAP, GRAMD4, OSGIN1, INTS1, FMNL1, IL10RA, DENND2B, RAPGEF1, QTRT2, ODAD1, MRPS18A, POLL, OTULINL, NME8, SIK1, ATOH8, ARRDC2, CST7, CARD11, SLC43A3, TBC1D16, IGFBP4, SLC6A19, OR4E2, TMEM270, NGB, CRTC1, MKLN1, KCNMB1, TRAF1, PIK3CG, RFC2, SFRP5, GAS6, APOBEC3C, MYEOV, BTBD19, MPC1, LRP5, HSPH1, PGBD2, ICOS, ZBP1, MED13L, GADD45B, NAALADL2, SYK, ATXN7L1, TEX26, PPP1R16B, RNF123, GALNT2, MGAT3, SPTBN5, PHACTR3, INSYN2A, NDUFB10, SLC6A6, NIBAN3, CTNNA1, CCN4, KDM2A, WEE1, NEGR1, MMP23B, CDH1, ZNF789, MRPS10, CAMK1D, CAPN15, HUS1, MCAT, DLL4, SH3KBP1, TRIM72, NRP1, DNMBP, CUEDC1, ABCC6, TRAPPC9, ICE1, RORC, ACOXL, BANP, SMAD3, CEP68, KLHL26, FAM194C, AMPD3, TMEM235, BLK, NSMCE1, OGDH, HDAC4, KPTN, LSM7, KLF6, ABHD5, RPS24, MGRN1, SMARCA2, BNIP3, TBL1XR1, FGF17, ANKRD33, ADAMTS16, SLC2A1, ZFPM1, CX3CR1, HSPG2, ZNF707, ELMO1, AVP, ATP2B2, JARID2, RAB15, NANOS1, HRH2, VASH2, MSRB1, PLGLB2, KIAA1614, ADRB1, ADA, CSGALNACT1, UBE2O, TUBB, CD93, PACSIN2, CAPZB, ELL, BHLHE40, ADGRG5, TBC1D13, TSPAN11, TRIO, ADGRD2, MXD3, VPS37C, ATG101, TBL1X, RIPOR1, MIDEAS, SIMC1, UCK2, ANAPC1, NR3C1, GTF2IRD2B, ATP6V1C1, P2RX7, CLIC4, RALGDS, CARS2, TMEM181, PXDNL, PTPN4, NBPF11, ADAM8, XRN2, ASCC3, NFATC3, MEF2A, RNF24, CARD9, PUS1, TSPAN18, FAM20B, PLEC, LILRB2, UTRN, NID1, SOCS3, ZMIZ1, SEMA4D, BCOR, DNAJB12, GTF3C5, MFSD2A, CEP128, HTRA4, ZNF22, CSF2RB, DYRK1B, ZNF396, COPRS, GAK, ANAPC7, PPP6R1, WNT9A, TOPAZ1, RPH3AL, MAPKAPK2, QKI, WDR7, SERPINF1, ST3GAL2, RERE, NUP210, GNA15, SIGLEC6, OCIAD1, PWWP2B, TBC1D32, NFATC4, KIAA2013, ECE1, SNN, NUDT22, CTRB1, PLIN3, LRGUK, KCNJ12, NANOS3, PITPNM2, SHB, ZFHX3, ALDH3B2, NPIPB3, SLC32A1, CBX7, ZC3H15, PLEKHG4B, PHYKPL, CCZ1B, MC4R, NOC4L, CEP164, PTCRA, TENT4A, AUTS2, DGKD, NRXN2, KCNQ1, MIEF2, SNX9, LY86, CHAC1, VSTM2A, ANKRD44, PSMD7, HS6ST1, MSANTD1, ZYX, SLC38A8, XYLT1, CD164, ETV5, MIIP, FTH1, RALYL, SELENON, BCL7A, RPL38, LRRK1, USP32, CDC5L, NFIC, CYP27C1, NREP, NDE1, CROCC, RAI1, TNFAIP3, CUL1, MRPL35, UBE2V1, SEMA7A, GALNT6, GDF15, UBE2F, GRM4, TMEM170A, TRIM36, ADPRHL1, CDKN1C, SMAD6, SRGN, RASSF4, ZMIZ2, NDUFS6, ERCC1, STK10, HMGB1, TNFRSF18, TNNI2, HS3ST3B1, METTL9, EHD1, RGS12, SLC75A1, MNS1, WDSUB1, SERPINE1, LIME1, CISH, ZMYM2, LSS, ZDHHC18, EEIG1, DTNBP1, AACS, CCDC180, DRC10, ST6GALNAC4, PRPF40A, PIEZO1, NADK, CCNY, GNAI2, SMPD4, PRM1, ARL5C, TMEM187, CPT1A, RNF149, XXYLT1, REXO1, AGPAT4, UPK3A, TMEM86A, LRP8, LYN, DTX1, ZBTB7B, DENND3, BRF1, ZNF592, LYL1, HSH2D, BTG2, BAIAP2, MAP6, ABHD16B, ADAM19, VPREB1, KCNN3, SLC39A14, KATNB1, SSTR2, SH3TC1, A4GALT, SYNGR2, CLVS1, LCK, GATB, GAS7, RHBDF2, BCL11A, TMEM106A, IFITM10, GATD3, PRAM1, LAMA5, NCOR2, GRHPR, OBP2A, PALM2AKAP2, H3-3B, STMN3, TREML2, GRIN2C, NPPB, CLMB, ESRP2, DAB2IP, GZMB, HMHB1, PACSIN1, IL7R, PRG2, SNX5, CFAP61, TIGIT, CLMN, ULK1, AKT1, TBXT, CCL1, MEAK7, EIPR1, PAX5, SLC48A1, PKD1L1, COL9A3, TNFRSF13B, GCK, RIPOR2, SLC7A5, RPIA, ARID3B, SLC7A6, CD28, SLC66A1, OVOL1, HES1, SEMA5A, IFNAR1, GGA2, IQCE, TMCC2, SMIM3, CNIH2, RUBCN, NPC1, ALOX15, POC1A, CMIP, POU2F2, DNASE1L3, LRRC14B, OCSTAMP, GOT2, ARL4C, DLG2, CCDC97, CALML3, GRK7, DPYSL4, TPST2, RYBP, DFFB, IER5, TCF3, TSPYL2, RUMY1, PTPN6, FSTL3, CCDC136, HIRA, MS4A10, ISG20, RPL19, SCN5A, IFNAR2, MICB, NEK8, GLO1, KLC1, ZNF706, TNFRSF1B, CCN5, EXTL3, PSAP, EXOC6, RAB20, USP36, CXCR4, FPGS, COL26A1, TPD52, SLC7A1, C1orf159, TMEM160, EGFL7, OXER1, CA11, ARAP1, WNT7B, P2RX1, AUH, CTSC, RHOU, UBE2E3, SPATA31A7, PSMG1, CRYBA4, CELF2, SLC14A2, LILRA4, GRIK3, LRRC74A, BARHL1, COMP, GLIPR1, HNF1B, HBS1L, CCDC3, POLR1A, AP1M1, TMEM63A, CLASRP, CREG1, ATXN1, ARK2C, MARCO, FRG2C, TRPM8, S100A6, WHRN, LZTS1, KDM6B, REEP3, TESC, XKR9, SLC38A12, EXOC2, TOM1L2, PCMTD1, FURIN, SLC5A8, SSR1, FAM167A, TNFSF18, C12orf43, SCARA5, C15orf62, FAM174B, EHMT1, TRMT61A, TFAP2C, PRKCB, CLDN5, RNF166, GUCA1A, DTX2, LOXL4, PPP1R37, PANK4, DBNL, SLC12A7, SLC15A4, TPGS1, ZSWIM9, DGKZ, RRBP1, CDPF1, TTC39A, OSBPL3, ZNF595, GOT1, MYO7A, ICAM2, KCNAB2, TBC1D14, RALB, MICAL2, DUS2, TRH, IRF4, ID2, DSN1, CD47, TNFRSF1A, PTH1R, UBE2D2, SKOR1, PIM3, RAP1GAP2, TMEM53, PDE4C, POMT1, POLDIP3, LILRB1, AKAP13, DISC1, KLF16, PTP4A3, KDM7A, JAG2, NEURL1B, GFRA4, CETP, C2orf81, SCN9A, TPD52L2, PRICKLE1, TSPAN32, LTBP1, RNF126, GP5, CLEC18A, MAD1L1, SUN1, POR, SGSM1, MAVS, RHEX, TBC1D4, JUNB, LMNB2, B3GALT1, PLTP, EMC10, TAGLN2, LRMDA, LPGAT1, NDUFAF3, MAP3K5, GRIP1, BOD1L2, CHD7, TRIM8, CMPK2, IQSEC1, RAB11FIP1, SH2B2, CSF3R, NR4A1, GRIK2, TEX19, PHB1, PRDM11, TAFA5, UBOX5, DDHD1, TRIM38, NHERF1, RGS6, RNF122, LRRC25, ELFN2, HDAC5, OPCML, RXFP4, HHIP, ITGB2, MUC1, CNDP2, FOXN2, FARS2, ROR2, ZMAT5, DAPK1, SLC38A1, FMNL3, EXD3, LRFN2, CYYR1, SLC37A1, NT5DC4, TMEM250, SFSWAP, TPCN1, ASPRV1, CEMIP, BTC, TREH, INPP5A, SLC15A5, GSE1, MYLK, LY9, SLC23A2, DUSP5, HHIPL2, FAAH, AP1M2, IGLL5, PPM1L, RPL3, PHLPP2, PIK3R5, CTDSP2, MEX3C, CHIT1, PTPRS, HHAT, STPG4, GRIN2B, CHST8, SMPD3, STARD13, CCL22, SCUBE1, INPP4A, MME, SUSD3, TEF, PACS2, NFATC1, TLE3, ABHD15, PEX26, LINGO3, OSBP2, NLRP7, ATP10B, TBX1, GRAP2, CBFA2T2, GPR142, DNM2, FER1L6, LIF, ADORA3, KAZALD1, SPEG, NOG, DNMT3A, CD320, DUSP4, DEF8, SERPINB9, ADGRD1, TNFAIP8, TGFB1, ZNF496, BEGAIN, TBC1D10C, TBC1D24, SERINC2, GSN, SLC12A8, TOX2, TRAF4, WDR86, POLRMT, ARK2N, NEK2, KCTD5, STARD10, JAZF1, MEF2C, EDN2, CCND1, CD83, GLB1, UCP2, PRKCD, NCF4, RGS14, TACR2, BCAS1, FKBP2, DOT1L, SBF1, IGFBP3, PLD4, BIN1, LGMN, MCAM, SCYL3, CIBAR2, SRP14, FAM153A, PFDN1, ENO1, MUC20, NUPR2, CBLB, EEF2K, MTPN, EPC2, SCT, HVCN1, FZR1, CPLX1, EDC4, VEGFB, RFLNB, SNAI1, TMEM243, MGMT, CAPN13, STAT5A, GNG7, CADM1, PKN3, SMTNL1, CTDP1, FES, IER2, CYP17A1, ADCY7, SENP7, SLITRK1, GSX1, F13A1, MTMR1, ANXA11, PMAIP1, RIBC2, NOL4L, SYNPO, TRAPPC12, PFKFB3, ADAP1, ARTN, UGT1A3, DIPK1B, KLHL6, SGSM3, ITGB5, CCDC9, PDXDC1, MVP, TAF2, LAT2, ID1, HIP1, KCNAB3, SBNO2, LRFN4, KRI1, CLEC3B, NPTX2, GPR132, RGS7, IFNW1, KANK1, RHOF, CNPY3, SLC38A10, SEMA5B, PRR7, SEC61B, PSTPIP1, SH3BP4, RILPL2, CAMKV, STEAP4, KIAA0930, MPEG1, HPCAL1, ZBTB2, PARK7, CCDC146, RASSF2, WNT10A, DGAT2, GLT1D1, DENND2A, ADORA2A, COX4I1, EXT1, SP7, MRNIP, SUB1, BCAS4, BICD2, SLC35E2B, MOB3A, ARID2, ARFGEF2, SUN2, CDH17, PTPRE, ZNF280B, TARBP1, FCHSD2, MOB3C, GPR35, CHLSN, CTSB, ZNF385C, SLC1A4, ELF4, BMP8B, RAC2, ZZEF1, LRRC37A3, MAP2K3, BCL3, LCE3A, MFSD12, CD37, GOLGA6L6, N4BP3, RPTOR, CREB3L2, KASH5, PTPRC, CHRNB4, NHP2, GNB1L, PRKACA, TNFRSF10A, TMPRSS13, IQGAP2, TXNDC5, ADAD2, MBTPS1, FAM181B, LSP1, ADAM11, BBS10, SPN, EPS8L2, SCGB1A1, PYGB, NUTM2E, IRF8, KLHL33, SPSB1, CLEC18C, SLAMF1, ARHGAP22, SIRPG, PTGIS, SMIM12, MYBPH, MAEA, ABCG1, NHERF2, TNFSF9, FGF1, ZFYVE28, RBM38, RGS3, IL21R, GIMAP8, IRF5, TULP2, SH2D7, ARHGEF28, SRC, BCL2L1, STK40, P2RY6, CCND3, ANKRD46, NECTIN1, ANKRD11, ZNF860, TTC24, TM9SF2, CWH43, GUCY2D, CSMD1, VAV2, CDH3, MAP1A, MIF4GD, ATP13A2, TSPAN17, CORO1C, UBE2T, SHC3, USP24, HRNR, BCAT2, IKZF1, TET3, DENND4B, HEBP2, ANKLE2, ATP10A, CCDC57, ZNF487, FBRSL1, PRKAG2, MOXD1, INPPL1, ANKRD18B, UTF1, GPR183, DIAPH1, CLEC16A, SNAI3, HSD17B3, PHLDB2, TLR9, GGTLC2, HMSD, SECISBP2L, UACA, LINGO1, ANKRD2, LARGE2, CMKLR1, PACS1, SH3BGRL3, MED9, TPCN2, GLRX3, CAMK2A, SFMBT2, AKNA, CYP2W1, RASD1, KLF13, SPIB, VSIR, BTN3A2, ZNF296, NSMF, UBE2J1, PPCDC, WDR1, LSAMP, NGRN, SMAD7, TBCK, DDX27, SPATA18, CHADL, STOML1, SLC24A4, SLCO1C1, PDZRN3, LHX5, FGD3, PHETA1, CLDN23, RESF1, PLXND1, CYRIB, HNRNPUL1, CNTN4, KDM2B, CBFA2T3, TRRAP, ARFGAP3, ETV3, KIAA0513, RNF141, FAM178B, ERH, B3GALT2, INF2, FADD, ADAMTS9, NRCAM, AEBP1, TMEM121, FAM131C, DAAM1, ARID3A, RETREG3, DNM1L, KRT80, CAMP, SIGLEC1, CFAP157, MAP1LC3A, SULF2, FAM43A, KCNK12, WDR37, COMMD6, EPB41L1, TBCD, ADA2, STAB2, PHACTR1, RNF144B, ANKRD33B, TM6SF1, TSNARE1, NUDT7, PGLS, PDGFB, MGAT5, KCTD12, HDAC7, IL32
